Gene lists read by software from the paper's tables and supplementary files (Rummagene). Names were converted to human gene symbols, whatever the organism studied; row order is not kept.

Genes (79): MYH6, OBSCN, PDLIM3, TNNI3, DTNA, PLN, DES, KCNH2, LMNA, NONO, TNNC1, SLC39A8, TPM1, NEXN, HCN4, GATA4, HEY2, MMACHC, STRA6, NEBL, YWHAE, ANK2, ACTC1, ARFGEF2, SDHD, MIPEP, MEF2A, SH2B1, TTN, CASZ1, TNNT2, NRG1, RBM20, PTPN11, MIB1, DSP, NNT, MT-ND1, NSD1, ABCC9, ALPK3, NKX2-5, MYPN, NUMB, MYBPC3, SMC1A, KCNQ1, CDK10, EMD, BMP10, PRDM16, TMEM43, TBX20, MIB2, MYH7, DSC2, TBX5, BRAF, MYOT, PLEKHM2, FBN1, PKP2, FKTN, MYLK2, LDB3, SCN5A, BAG3, CASQ2, LAMP2, ACTN2, FKBP1A, CACNA2D1, MLYCD, TMEM70, RYR2, FLNC, COL3A1, RPS6KA3, HADHB
Column: 13023_2021_Article_2112.nxml--Gene
Caption: was associated with FBN1 mutation combined with DCM and Marfan syndrome. LVNC induced by HCN**4**  The phenotypes of genes associated with left ventricular noncompaction in OMIM databaseABCC9ACTC1ACTN2ANK2ALPK3ARFGEF2BAG3BRAFBMP10CACNA2D1CASQ2CASZ1COL3A1DESDSC2DSPDTNAEMDFBN1FKBP12FKTNFLNCHADHBHCN4HEY2JARID2GATA4KCNQ1KCNH2LAMP2LDB3LMNAMEF2AMMACHCMIB1MIB2MIPEPMYBPC3MLYCDMYH7MYLK2MYOTNEBLNKX2.5NEXNNNTNONONRG1NSD1OBSCNPDLIM3PKP2PLEKHM2PLXND1PLNPRDM16PTPN11RBM20RPS6KA3RYR2SCN5ASDHDSH2B1SLC39A8SMC1ASTRA6TAZTBX5TBX20TMEM43TMEM70TNNC1TNNI3TNNT2TPM1TTNYWHAE

Genes (76): MMACHC, ACTN2, LMNA, DSP, SCN5A, YWHAE, PLXND1, DTNA, ANK2, NSD1, NKX2-5, CACNA2D1, HEY2, RPS6KA3, NONO, SH2B1, PLEKHM2, SDHD, MIPEP, COL3A1, KCNQ1, TMEM70, TTN, DSC2, JARID2, ACTC1, DES, SLC39A8, TBX20, TNNI3, RYR2, LAMP2, CASZ1, NEBL, FBN1, HADHB, MYH7, BMP10, TPM1, KCNH2, TBX5, MEF2A, NEXN, MIB2, PRDM16, ARFGEF2, GATA4, HCN4, FKTN, TNNT2, BRAF, TNNC1, MIB1, PDLIM3, NNT, PLN, LDB3, NRG1, RBM20, MYLK2, OBSCN, TMEM43, EMD, SMC1A, MYOT, PTPN11, ALPK3, ABCC9, FLNC, STRA6, BAG3, PKP2, FKBP1A, CASQ2, MYBPC3, MLYCD
Column: 13023_2021_Article_2112.nxml--Genes

Paper: PMC8611834
